Gene lists read by software from the paper's tables and supplementary files (Rummagene). Names were converted to human gene symbols, whatever the organism studied; row order is not kept.

Genes (18): CRTAC1 CCDC40 GLDC MYOC ASDURF PDLIM2 COL23A1 RNASET2 COL6A3 LSM4 DMTN C1QTNF2 PIGX LGALS3 ITGA4 NRBF2 GAL3ST4 CHGA
Column: 41467_2024_47926_MOESM1_ESM.pdf-2-Gene

Genes (10): F2 F3 F8 F10 F5 F11 F12 F9 ATP5PF F7
Column: 41467_2024_47926_MOESM5_ESM.xlsx-Label-Batch

Genes (330): DAPP1 CPE SLC39A14 ASB6 CORO1A PTX3 CIT LCP1 TUBA4A HMGXB3 HRNR TMEM33 DPP4 FN1 ERO1B MAP2 GIMAP4 MAP4 BASP1 CKB RTN4R TAP2 PRG2 TNC HMGN1 ARHGAP45 SERPINB9 HLA-DQB1 MYO1G CRYAB PTMS TMEM176B TUSC3 PGA5 RDH10 CCDC40 IRF4 GOLM1 IL18 RACGAP1 TUT1 CXCL14 CRTAC1 IKZF2 ENPP3 LIPG MATN4 INHBA LGI3 RAP1A PYGM SERF2 GZMK HMGN2 HLA-DRB4 NEMP1 KIF23 TPO LGALS3BP CLEC11A SCUBE3 PRR15 DOK2 KCNK18 S100A7A PRELP CD247 MELTF HTRA1 PLAU C16orf89 ARMCX3 AQP5 B4GALT1 CPXM1 SORCS2 PLTP ENDOU LSP1 HPN DNAAF1 OTULINL IYD BTBD17 CST3 VAMP8 CPA3 OAS2 TIMP1 DCK VSNL1 SPN CYBB PVR ANOS1 ULBP3 PTPRC AEBP1 GZMM S100A6 RNF220 ZAP70 FMNL1 LAMB1 APOBEC3G HLA-DOA LIFR COL9A3 RPL26L1 CD3E COL10A1 FMOD ATP5IF1 ECM2 LBR CA6 NRAP APCS STK32A IKZF3 SCEL TMEM135 SEMA3D RAB27A RIPOR2 PEBP4 CACNA2D2 TAPBP KLK11 GML EVL ACSL5 TTLL6 SAMHD1 LOXL4 TMBIM1 FREM2 HMGA2 CGAS HLA-DPA1 UPP1 LIMD2 RPL37 MUSTN1 CARD11 C19orf33 SKAP1 CTSH CLC TMBIM6 CILP2 APOA5 GOLGA8R FANCI TTC39B TACSTD2 FBLN7 CYP4F11 PLK1 ORM1 ADIRF CNDP1 ATRN TCL1A SELENOW PKHD1L1 NCOR2 SULT2B1 WARS1 APOA2 GPRIN3 SDCBP LGALS3 BMP8B SYNGR2 HBG2 NID2 EVI2B PRKCB TMEM63B GSTA5 BCKDHB ADH4 AMY1A COL23A1 TGS1 S100A2 HLA-DRB3 FURIN THAP4 PCLO IQCN PROS1 CR2 ACAN FSTL1 COL16A1 FBN3 MBOAT7 LPXN EMID1 TPM2 TG RBP5 SP140L HVCN1 HLA-DRA HMGCS2 LUM ANGPTL1 KANK4 CD9 TSPEAR CDH3 DCUN1D3 CRLF3 NCKAP1L CTSE COL11A1 ABI3BP LRP2 SSX2IP EXTL2 MGAT4B MATN2 HLA-DRB5 POSTN NDUFC1 CMTM6 LRP1B QPCT HFE ARHGAP25 MOB3A CCDC88B GNMT CST6 AMBP SUMO3 TTYH2 UQCR10 RNF41 ZNF835 DNAH10 LTBP2 TRB FBN2 CEP295 SMOC1 NPC2 CD27 ORM2 S100A11 MPZL2 SNX20 DHCR7 COTL1 KRT36 PTTG1IP RASGRP2 SHMT2 PRSS8 CALCA KHDRBS2 DIO1 JCHAIN H2AX OPA3 ICAM3 RAC2 RTN4RL2 CERS6 GALE GOLGA6L7 H1-3 CSK SORBS2 GBP2 BNIP5 DIXDC1 ALOX5 SEMA7A FMO1 HMGN3 SFRP1 LAMC1 VAV1 CNTFR ETNK2 CAMP GDF15 PTPN7 LIMS1 DMKN ANXA1 TMOD4 SAMSN1 COMTD1 PIK3CD CD38 OTC SLC27A6 TIGD6 SEC11C MYH13 CRABP1 AHSG HMGN4 PPBP SERPINB5 CNTN6 HLA-DRB1 GC LILRB1 BTN3A2 TMT1B REEP5 PTMA IRF8 ERG28 FERMT3 AKR1B10 EFHD2 SEPTIN1 DIRAS2 ARPC1B SCOC CTSS CD74 INA
Column: 41467_2024_47926_MOESM6_ESM.xlsx-Sheet1-Unnamed_2

Genes (10): BTBD17 HMGXB3 EMID1 FURIN TTLL6 AQP5 LIMD2 GZMM RIPOR2 HLA-DPA1
Column: 41467_2024_47926_MOESM9_ESM.xlsx-Fig3a-Text

Genes (10): HMGN2 NRAP MYH13 ADH4 TCL1A GML CYP4F11 TTLL6 CALCA CA6
Column: 41467_2024_47926_MOESM9_ESM.xlsx-Fig3b-Text

Genes (10): TTLL6 COMTD1 MYH13 HMGN2 COL23A1 BNIP5 CST6 HLA-DPA1 TCL1A GZMM
Column: 41467_2024_47926_MOESM9_ESM.xlsx-Fig3c-Text

Genes (37): PRG2 EMID1 OAS2 RIPOR2 HLA-DPA1 PRKCB IL18 DIRAS2 DHCR7 TTLL6 AQP5 DAPP1 NRAP LIMD2 CA6 IKZF3 GML HMGN2 CYP4F11 BTBD17 MYH13 CST6 COMTD1 GZMM FANCI GZMK OTULINL COL23A1 TCL1A CALCA FURIN BNIP5 TRB RBP5 HMGXB3 HLA-DOA ADH4
Column: 41467_2024_47926_MOESM9_ESM.xlsx-Fig3d-Group

Genes (34): MYOC IFNG CTNNB1 EOMES LGALS3 CITED2 ERBB2 MYC TGFB1 RELA KIT ICAM1 C1QTNF2 ITGB1 TNF CHGA LGALS3BP DMTN ITGA4 MMP9 TP53 TRIM24 CSF2 NR3C1 IL4 SOX11 SP1 VCAM1 PPARGC1A SREBF1 PDLIM2 MAPK1 CCR2 GNAQ
Column: 41467_2024_47926_MOESM9_ESM.xlsx-Fig5e-From_Molecule_s

Genes (50): SOX11 RHOA IFNG RNASET2 TRIM24 KIT LSM4 ITGB1 IL6 MAPK1 GAL3ST4 ICAM1 CD47 CSF2 PPARGC1A COL6A3 PRSS3 CHGA TNF SPP1 CITED2 GLDC C1QTNF2 LGALS3 MMP9 TP53 RELA FN1 SP1 MYC MYOC ITGA5 ITGAV IL12B VCAM1 PNPLA2 ITGA4 CTNNB1 PTK2 CASP3 LGALS3BP ANXA1 ENPP2 MAPK3 DMTN ERBB2 NR3C1 CCR2 PDLIM2 TGFB1
Column: 41467_2024_47926_MOESM9_ESM.xlsx-Fig5e-To_Molecule_s

Paper: PMC11053152
